Paper: PMC8270632
Gene lists read by software from the paper's tables and supplementary files (Rummagene). Names were converted to human gene symbols, whatever the organism studied; row order is not kept.

Column: medi-100-e26197.nxml--Gene_ID
Caption: than twice the median, 78 key genes were screened finally, whose average degree was **2**  Top 5 genes with the highest degree of interaction in the PPI networkTP53INSIL6AGTADCY3
Genes (5): TP53, ADCY3, INS, AGT, IL6
